Paper: PMC6127918
Gene lists read by software from the paper's tables and supplementary files (Rummagene). Names were converted to human gene symbols, whatever the organism studied; row order is not kept.

Column: 12864_2018_5050_MOESM1_ESM.xlsx-Table_S1-Unnamed_5
Caption: We performed a gene-based association statistical approach using MAGMA [**1**]  Table S1. The full list of the significant gene from the gene-based analysis. Table S2. The full list of gene significant both in gene-based analysis and differential expression. (XLSX 72 kb)
Genes (705): ADAMTS3, CNOT11, KRT36, GIMD1, KRT24, RBFOX3, CTNNBL1, FXYD1, BCL2L13, MARCHF3, STUM, SLC11A2, TDRD6, MSL1, IL7R, TBC1D8, CLOCK, ZNF641, SLC38A2, ANO6, SPINK2, HCK, PDLIM1, ITGB3, SLC19A2, SOWAHB, CYP2U1, RABGAP1L, CSTF1, TSGA10, KRAS, CDH6, MANBAL, FAM117A, SP6, SLA2, CSF3, CEP104, CXCL13, RER1, AURKA, HPN, AXDND1, KMT2D, KRT27, CTNND2, COQ8A, TUBA1A, ANGPTL1, BANP, OXCT1, SLC26A4, PRDM16, CPNE5, CASC3, TINAG, FCHSD1, TM9SF4, GSTO1, RAD54L, NECAB3, PAM16, PTPRA, MEGF6, PEX14, AKR1B10, TRIM50, AIMP1, HMOX2, UNC5A, TOP2A, CAPG, TSPAN5, PARM1, PPP3CA, SEPTIN11, RGS7, CALHM3, COL1A1, SHF, PLD6, UBE4B, ZNF316, SNTA1, UGT2A1, ITPKC, RBM39, APOLD1, EXO1, CCDC167, FAM193B, RAD1, DHX35, COL2A1, RREB1, PCDHB11, HIF1AN, SMOX, RASGEF1B, LONP1, SLCO1B3, SCN8A, PEX10, TAF1B, SLC4A8, FOCAD, ANGPT4, ZPBP2, GPI, EFCAB6, PGD, KTN1, TFB2M, MGAT4A, PLEKHH3, CAMK2D, C3, TACO1, FAF1, CRTAC1, KRT14, DBX2, CASS4, TBC1D22B, MRPS30, BORCS5, RAI14, PDGFRA, ZFHX3, CBFA2T2, CNTNAP1, AOAH, AMTN, MRPS28, NUP155, SRSF3, AASDH, TMEM82, TXK, PPARD, CYP39A1, PTPRS, GC, ITCH, LRRC46, PLA2G12A, UBA6, GNG7, SLC38A1, NPFFR2, SLC5A9, STARD3, SLF2, KCNQ3, ORAI2, NMNAT1, RUFY3, STX8, PARP10, DFFB, UQCRH, TMBIM6, EFNA5, SCD5, MAPT, MED30, DBN1, SULT1E1, SAMD4A, BCAT1, GDNF, NSF, KLHL10, BLTP3A, SNX11, DAGLB, SLC39A4, ZBTB35, RRH, STAT3, TMEM106C, C6, MRPL10, SLIT1, KCNH4, SLK, MBD3L3, YTHDC1, MTMR12, PRDM2, BCL2L1, TNFRSF18, PPP1R16A, CHIC2, ZNF341, SHPRH, LIMA1, IFNG, PPA2, LRRC41, HNRNPD, MOB1B, RNF207, ROPN1L, KANSL2, TMEM130, TXNDC12, SLC4A1AP, BCKDHA, FAM209A, ADCK5, CASZ1, TBC1D20, RBCK1, SCRN2, NPR3, CYP2C18, TNR, WNT9B, REST, ABLIM3, CSNK2A1, IGFBP4, MAPK10, GOLGA7B, RNF220, RAET1G, DVL1, NIM1K, SLC35E2B, CDS1, NUP54, ATP1B1, SCD, SDCBP2, CSN2, PRR15L, PFKM, FGGY, HIGD1C, HCN1, SMARCD2, FXN, IGFBP7, LAMB1, ITGA3, FAM47E, PAX2, PECAM1, PDRG1, LIPM, SLC25A28, KCNAB2, EDEM2, FKBP5, FN3KRP, IL33R, ADAMTS16, PIEZO1, CORO7, MDGA1, MAPRE1, DEFB123, RECQL4, RBL1, CCNT1, GRIN3A, SP2, PPP1R16B, ARHGAP24, FBN3, SACK1D, SPRY4, MTHFD2L, HSF1, EFTUD2, WDR45B, TRPV2, NRDC, CLEC2D, CENPC, GSDMA, IL1R2, ABRAXAS1, CBX1, MED9, DCAF7, INPP4A, MMP24, CAPSL, DHCR24, DNMT3B, PTPRB, BEST4, CXCL9, ZFYVE9, CNOT6L, EGFLAM, BPIFB3, SLC28A2, SLC35E3, LSM14A, NRCAM, ETFRF1, ADCY6, MDFIC, SLC2A12, RTF2, CLIC5, CAVIN1, ALDH3A2, EMX2, OSBPL7, OSBPL2, KPNB1, TAGAP, LRRC47, AMACR, GLP1R, PTPRR, GRSF1, MROH9, ACOT7, PPP1R1B, DNAH8, ENDOU, DNAI7, DGAT1, ZNF512B, PCGF6, KANSL1, PAICS, DRC2, KIF21A, EIF2S2, ANKS1A, ARHGEF16, ELOVL6, MIXL1, GXYLT1, BTF3L4, RACGAP1, PLEKHG1, COX15, ARHGDIA, TFAP2C, MANBA, LMAN2, TLK2, SHROOM3, BPIFA1, SDAD1, SMYD3, FH, ASTN1, MLLT3, TECRL, FBLIM1, HES2, KIF3B, ZFR2, SEMA6A, TMC2, KMT2E, PLEKHM2, INSR, MORN1, EIF6, SCN1B, PPAT, PDCL2, GNRHR, DPYS, TCAP, UGT3A2, SPATS2, HNRNPM, NDRG1, TBCD, PARP8, GRAMD2B, KLHL3, MRPS18C, TRIB3, RPP40, STATH, TEC, MED24, EMCN, SIRPA, PAPPA2, DEFB124, POLR1E, SPAG4, P4HB, OSBPL9, RCHY1, UGT2B10, ATG101, INTS12, TPD52, PLXDC1, SPO11, BMP7, PDCD2L, DHX58, CCNB2, CDIP1, PPM1D, ANKIB1, AGXT2, SMG6, ASB4, VPS13D, SEMA4G, SGSM2, BABAM2, CATSPERD, NADK2, ITPR2, RPRD1B, PCK1, RNF111, PLEKHH1, SEMA5A, SLC1A3, CCR7, E2F1, BMP6, MTAP, LYAR, AHCY, TONSL, ACLY, SLC45A2, ACSS2, RSPO2, RANBP3L, DEF6, BPIFB1, STAP1, SRD5A3, PF4, CTSZ, GHR, PHF20, PHF13, EPHA5, CRACD, PPP1R14C, TJP2, HEXD, XKR7, C1QTNF1, CALHM2, CXCL2, SLC9C2, RASSF6, NKIRAS2, ANTXR2, ADARB2, VAV1, DNAJA3, RSPO4, CARM1, WIPF2, PDLIM7, SRXN1, PON1, RALY, FRYL, ZFTRAF1, INTS11, DCSTAMP, NTN1, ENAM, SLC2A13, ENTPD7, CRHR1, ZNF354A, RBM38, NTMT2, RPAP3, STK38, PGAP3, MIB2, SSC4D, ADGRL3, ZFAND3, SLC6A12, CPSF1, SPEN, PDCD11, IL18RAP, CNNM2, ENPEP, KIFAP3, REM1, COPS3, MROH2B, LBP, BMP10, RGS17, COMMD7, BTC, OSMR, CASP6, F5, ADAMTS20, VDR, SENP1, ORMDL3, WDR70, PRELID3B, DFFA, BBS9, C7, AMBN, STAT5B, PACSIN1, PRKAG1, CEP250, ELMO1, ADAMTS12, PNPO, ERC1, SLC4A4, TRIM25, NOL4L, PLA2G7, ILF3, DCP1B, COMMD8, FMO3, SRPK2, XCL2, CDK5RAP3, FN3K, NRSN2, GSDMB, SACK1C, SIRPD, NUDT3, SDK2, RICTOR, ATP6V1C2, FYB1, LHX4, ZCCHC7, BPIFB4, UTRN, BAIAP2L1, CCDC184, SRCIN1, KRT35, DYNLRB1, OGFOD3, CELA2A, KCTD20, AGMAT, NPNT, TGFB1, NDRG3, MEP1A, CWH43, SLC33A2, GGT7, GARRE1, SSBP3, RASAL2, SFRP4, PLPP3, FAM110A, IKZF3, NOA1, ZNF831, KRT17, SRR, PLCXD3, EBF4, ARHGAP39, MYO1E, ARL4D, FMNL1, KIDINS220, PAQR3, NUP107, TTLL9, LALBA, GABRA2, FKBP10, ST7, WDR88, EVI5L, ZNF599, TMEM101, ISG15, KIF1B, DUOX1, F13A1, KIFC2, PDPN, ANXA3, ZDHHC16, AREG, WNT3, NPEPPS, SKP2, RGS9BP, GLIS2, DEFB129, NAAA, GSS, KRT16, NSFL1C, SUB1, B9D2, FGF6, STX6, NMU, NSUN4, MED10, GPATCH8, GRINA, MYLK2, MRPL20, MILR1, PDE6C, TRERF1, CAPZA2, UTP3, CDH26, CCDC77, TET2, CCM2L, FRS3, ICMT, PLAGL2, TCP11, ASB8, RRP12, KDM5A, CYP4A11, SLC39A8, SMIM1, DENND4C, GABBR1, TBX20, CDYL, ABCC9, DERA, MIMS2, SPATA18, CDKL2, ADIG, DNAJC11, TTI1, CDK5RAP1, JCHAIN, PRLR, SLC26A3, CEP95, VAMP4, AJAP1, ASZ1, NFKB1, BRIX1, TBCK, DCK, LBR, DIP2B, METTL2A, KDR, DLG4, MGST1, DROSHA, SPEF2, AXL, BTRC, ARHGAP27, KRT32, CENPS, RORA, UQCC1, LPO, SLC25A34, RAB3B, POLR2B, PLPPR1, BIN2, KIAA1614, PDIA6, MROH8, BECN2, NELL2, TLDC2, AFG2B, KRT26, KAT2A, CTRC, SCFD2, STAT5A, RPS4Y1, CALCOCO2, PIGU

Column: 12864_2018_5050_MOESM1_ESM.xlsx-Table_S2-Unnamed_6
Genes (108): SLC28A2, CYP4X1, KCNAB2, AREG, VAV1, CXCL2, BCKDHA, ISG15, FMNL1, PDIA6, SCD, SRXN1, SSC4D, CNOT6L, ADCY6, IL33R, ORAI2, PLA2G7, MGST1, PDPN, BTC, SLC33A2, AHCY, BPIFB1, SLC6A12, FN3K, MROH2B, F13A1, KRT27, PF4, ZNF512B, HPN, TNFRSF18, NFKB1, TRIB3, IL18RAP, TUBA1A, SOWAHB, DCSTAMP, PPP1R1B, BIN2, PDGFRA, CBFA2T2, NAAA, DHX58, PLEKHH3, SAMD4A, KRT24, SRD5A1, SHROOM3, UGT2A1, CDIP1, IRAG2, LALBA, PLD6, FBN3, KCNH4, ANGPT4, FAM117A, FAM151A, CAPSL, CDYL, NELL2, TAGAP, MIXL1, IL1R2, ARL4D, HES2, GSDMB, SNTA1, SLC5A9, CCM2L, FN3KRP, ANTXR2, ACOT7, MAPRE1, F5, SLC11A2, SIRPA, TRPV2, AOAH, CXCL13, HCK, GOLGA7B, SMIM1, CASS4, SEMA6A, BPIFA1, FYB1, ACSS2, SLC19A2, MARCHF3, CSN3, CSN2, CNOT11, STAT3, CRTAC1, FAM178B, ERC1, ITGB3, MILR1, AXDND1, CEP95, EREG, DAGLB, CCDC184, KRT32, TTC23L

Column: 12864_2018_Article_5050.nxml--Gene
Caption: analysis using differentially expressed genes (DEGs) in udders from an E. coli challenge experiment [2**3**]  Top genes from combined analysis of gene-based association statistics and differential gene expression in udders for each QTLCYP4X1AOAHENSBTAG00000032429SLC6A12NFKB1CSN1S2SHROOM3FBN3TAGAPSLC28A2PDIA6HCKACOT7HPNPLEKHH3MROH2BENSBTAG00000010730CDIP1CRTAC1
Genes (8): MEPCE, CCDC158, TFPI2, NMBR, PDRG1, CCND2, MDGA1, SLC25A28
